Source: Rummagene, which extracts columns of genes from supplementary tables. Genes are given as human symbols even where the study used another organism, and not in the table's order.

Genes (7): APC BRAF PMS2 MLH1 MSH2 MUTYH MSH6
Column: 1415-4757-GMB-43-4-e20200143.nxml--Gene_Name; 1415-4757-GMB-43-4-e20200143.nxml--Gene
Caption: ancestry has its maximum in Puerto Rico (68,7%) followed by the Colombian sample (61,7%) (**Table 2**)  Mean values of heterozygosity by population and by region. Highest and lowest values of each row were marked in order to facilitate visualizationAPCBRAFMLH1MSH2MSH6MUTYHPMS2Total

Paper: PMC7783724
